Paper: PMC11821397
Gene lists read by software from the paper's tables and supplementary files (Rummagene). Names were converted to human gene symbols, whatever the organism studied; row order is not kept.

Column: mmc2.xlsx-Sheet1-Unnamed_5; mmc2.xlsx-Sheet2-Unnamed_5
Genes (67): PRSS1 ANXA2 HRNR H4C1 H2BC12 TNC HSP90AA1 LDHA PRKDC KRT13 EEF1A1 UBB JUP FLNB MBP KRT1 KPNB1 MAP1B HSPA8 ALB H2AC11 DSG1 CANX HNRNPU AHNAK DSP YWHAE MYH9 PGK1 RPL4 KRT86 KRT10 FLG2 G3BP1 TUBB KRT17 COL6A3 ACTB RRBP1 KRT14 PKM TAF15 HSPA5 DYNC1H1 PLEC H3C1 GPC1 NUCLEOLIN LMNA FLNA TRIP11 PPIA TUBA1B KRT6A HSP90AB1 HSP90B1 CD44 KRT2 VIM HSPA9 KRT9 SPTAN1 KRT16 CLTC FASN TLN1 KRT5
